Paper: PMC5584748
Source: Rummagene, which extracts columns of genes from supplementary tables. Genes are given as human symbols even where the study used another organism, and not in the table's order.

Column: pone.0184299.s001.doc-0-Top_100_genes
Caption: with COPD, literature validation and functional enrichment analysis were applied for top 100 genes (**S1 Table**)  Top 100 genes of our gene prioritization method and PMIDs for their correlations with COPD.(DOC)  Click here for additional data file
Genes (100): NOS1, PPP2R1A, CYP11A1, NDUFV1, CPOX, CYP2C9, MPO, IFNG, AR, CYP4F12, CYP4F2, ALOX5, CYP2C8, UGT1A1, FECH, APOE, PPP1CA, LEP, ESR1, TH, UGT1A8, PIK3CB, FGF1, SERPINE1, PLA2G4A, FGF2, CYP2A13, HDAC4, DHRS9, AKR1C3, MAOB, CYP4B1, ICAM1, LYPLA1, SOD2, CYP7A1, USP7, CYP11B1, HYAL2, CYP2E1, FGFR1, KL, ALAD, AOC2, PAFAH1B1, CYP2B6, FGFR2, CYP51A1, CYP4F3, RARA, CYP2F1, NAGS, AOC1, CYP19A1, TLR9, SRD5A2, CAT, SULT1C2, CBS, PPARG, CYP3A4, PTGS1, CYP1B1, DNM2, PLCG1, CYP27B1, ADRB2, PTPN1, ANG, CYP2D6, SOD1, G6PD, CYP3A7, CYP3A7-CYP3A51P, APOB, BMP2, ASL, AGT, GJA1, ATP1A1, DNM1L, PIK3CA, FN1, PTGS2, CYP2C18, RXRA, CYP3A5, AOC3, IL6, PTPN11, ATP1B1, NFKB1, FGF7, IL1B, PPP2CA, PIK3C3, PTPN6, CCL2, PTEN, UGT1A7
